Gene lists read by software from the paper's tables and supplementary files (Rummagene). Names were converted to human gene symbols, whatever the organism studied; row order is not kept.

Genes (7): E2F1 E2F6 E2F2 E2F4 E2F5 E2F3 E2F7
Column: fonc-10-606735.nxml--Unnamed_0
Caption: = 0.015 was significantly correlated with the clinical outcomes of patients with PAAD ( **Table 4**)  The cox proportional hazard model of CXC chemokines and six tumor-infiltrating immune cells in PAAD (TIMER)B_cellCD8_TcellCD4_TcellMacrophageNeutrophilDendriticE2F1E2F2E2F3E2F4E2F5E2F6E2F7

Paper: PMC7884810
